Paper: PMC13645674
Source: Rummagene, which extracts columns of genes from supplementary tables. Genes are given as human symbols even where the study used another organism, and not in the table's order.

Column: 41388_2026_3971_MOESM1_ESM.docx-0-Gene_name
Genes (23): AKR1C3, DAPK1, DUSP4, DUSP6, FAT1, FOS, FZD6, GPX4, KDM3A, KISS1, KITLG, MEF2C, NEDD9, NEO1, NFE2L2, NR3C2, PDCD4, PFKFB4, PIM1, RASD2, TIMP2, TRRAP, TSPYL5
